Paper: PMC4287518 (part 1 of 2)
Gene lists read by software from the paper's tables and supplementary files (Rummagene). Names were converted to human gene symbols, whatever the organism studied; row order is not kept.

Column: 12864_2014_6781_MOESM11_ESM.xlsx-Supplementary_Table8-Gene_Locus
Caption: expression probes, most of the expression variation was explained by a SNP (Additional file **11**)  Additional file 11: The contributions of SNPs and DNA methylation levels to the proportion of variation explained in gene expression levels. A table listing the genes by the proportion of the explained variation in gene expression by either a SNP (eQTL), a CpG site (eQTM), both a SNP and a CpG site (eQTL+eQTM) or a SNP and CpG sites (eQTL+eQTMs). (XLSX 64 KB)
Genes (249): ABCA5, ABCB9, ACTG1, ADAMTS20, ADAR, AFG2B, AKAP13, AKR1C2, AMFR, ANAPC13, ANXA13, ANXA5, ARHGAP10, ARHGAP33, ATP5IF1, ATP6V0E2, BBS2, C17orf75, C8G, CAMK2B, CARD8, CASP7, CBS, CD276, CEBPA, CELSR2, CERS5, CHRM3, CHRNA4, CHST15, CHURC1, CLDN15, CMTR2, CRYAA, CWF19L1, CYB561D2, CYFIP2, CYP3A5, CYP4V2, DACT2, DBH, DCTD, DDAH1, DENND2D, DHFR2, DHRS2, DHRS7, DMTN, DOP1B, DRAM2, DTNA, DYNC2I1, ECHDC3, EFHD1, EIF2B2, EML3, ENOSF1, ERAP2, ERICH1, ERVK3-1, EZR, F12, FADS1, FAHD1, FCRLB, FDX1, FES, FKBP1A, FMO4, FN3KRP, G3BP2, GAB2, GALC, GALK1, GNLY, GPR88, GPX7, GREM1, GSTA4, GSTM1, GSTM3, GSTO2, GSTT1, HKDC1, HMGN1, HNRNPH1, HSD3B7, ICA1, ICAM3, IL17RB, INPP5E, IRF5, ITIH4, KANSL2, KCNB1, KCNS3, KCTD10, KCTD15, KDELR2, LAPTM4B, LCLAT1, LDHC, LIAS, LIAT1, LIPA, LIPT1, LITAF, LRRC61, LSM14A, LTN1, LYRM4, MAG, MATN2, MAU2, MBL2, MBOAT1, MGMT, MGST3, MRPL41, MTO1, MUC20, MXRA7, MYOM2, N4BP2L2, NELFB, NHERF2, NME4, NMNAT3, NOSIP, NPHP4, NPR2, NPRL3, NQO2, NRDE2, NRXN2, NT5C3B, NTAN1, NTN1, NUP43, NXN, OAS1, OCEL1, OLFM2, OPRPN, ORMDL1, OTUD1, OXT, PANX2, PAQR9, PARP9, PARVB, PEX6, PGAP6, PHOSPHO2, PIGP, PILRB, PKN3, PLA2G2A, PLA2G4C, PLAAT2, PLD1, PLLP, PMPCA, POLDIP2, POLR2L, PON1, PPIC, PRMT6, PROZ, PRXL2A, PSMD5, PSMG1, PSRC1, PTER, PTS, PTTG1IP, PYROXD2, RAB26, RAB29, RGS7, RNF10, RNF167, RRP7A, RTL6, S100A10, S100A13, SCAMP5, SDCBP2, SETD9, SHD, SIPA1L2, SLC12A8, SLC17A3, SLC17A4, SLC19A1, SLC25A16, SLC2A9, SLC35F5, SLC3A1, SLC44A3, SLC5A9, SLC67A1, SMG5, SMG7, SMIM24, SORT1, SPATA20, SPG7, SPTSSA, SUMF1, SYPL2, TAF1C, TFB2M, TGDS, THNSL2, TIMM10, TIMM22, TMEM147, TMEM176A, TMEM177, TMEM220, TMEM80, TMTC1, TPGS2, TRABD, TRIM37, TRIM9, TRMT61A, TSHZ2, TSPAN8, UBA52, UBE2Z, UGDH, UGT1A1, UROS, USP36, VKORC1, WDR18, WDR41, WDR6, WWP2, YBEY, ZBED11, ZC3H3, ZFAND2A, ZFYVE19, ZNF266, ZNF329, ZNF586

Column: 12864_2014_6781_MOESM15_ESM.xlsx-Supplementary_Table9-ProbeGene
Caption: enzyme and metabolite levels as well as cardiovascular and inflammatory bowel diseases (Additional file **15**)  Additional file 15: The contributions of SNPs and DNA methylation levels to the proportion of variation explained in gene expression levels of genes previously identified in GWA studies. A table listing the genes by the amount of the explained variation in expression of genes identified in GWA studies by either a SNP (eQTL), a CpG (eQTM), both a SNP and a CpG site (eQTL+eQTM) or a SNP and CpG sites (eQTL+eQTMs). (XLSX 25 KB)
Genes (27): CD276, CELSR2, CYP4V2, DDT, EFHD1, ERAP2, F12, GAB2, GALK1, GREM1, GSTT1, INPP5E, ITIH4, LIPA, MGMT, N4BP2L2, PMPCA, PRMT6, PSRC1, PYROXD2, SETD9, SLC17A3, SLC17A4, SORT1, TIMM10, UGT1A1, VKORC1

Column: 12864_2014_6781_MOESM15_ESM.xlsx-Supplementary_Table9-CpGGene
Genes (21): CD276, CWF19L1, CYP4V2, EFHD1, ERAP1, GSTT1, LIPA, MGMT, MIER3, MYBPHL, MYRF, NT5C2, PDS5B, PMPCA, PRMT6, PYROXD2, SCGN, SEC16A, SLC17A3, SORT1, TIMM10

Column: 12864_2014_6781_MOESM9_ESM.xlsx-QTL_P1-HGNCName
Caption: a total of 30,644 overlapping QTL effects. Interestingly, for most of the 215 genes (6**9**)  Additional file 9: Top 15,000 meQTL identified in liver. Information on the methylation probe, SNP and details including significance of the effects is given in this table. Full table available upon request (too large to upload). (XLSX 20 MB)
Genes (1653): AARD, ABCA10, ABCA12, ABCA3, ABCB5, ABCC4, ABCC5, ABCC9, ABHD2, ABL1, ABLIM1, ABO, ABR, ABRACL, ABT1, ABTB3, ACAP1, ACBD4, ACCSL, ACOT7, ACOX2, ACOXL, ACSF3, ACTG1, ACTN1, ACTR3B, ACTRT2, ADA2, ADAM12, ADAMTS2, ADAMTS7, ADAR, ADARB2, ADCY3, ADCY6, ADCY9, ADCYAP1R1, ADGRA1, ADGRB1, ADGRD1, ADGRL3, ADORA3, AEBP1, AFAP1L2, AFF1, AGA, AGAP1, AGBL3, AGPAT5, AHNAK, AHRR, AIF1L, AIRIM, AKAP13, AKAP7, ALG1, ALKBH8, ALOX5, ALPL, AMFR, ANAPC13, ANKDD1B, ANKRD13A, ANKRD27, ANKRD33, ANKRD34B, ANKRD37, ANKRD44, ANKRD9, ANO4, ANO9, ANPEP, ANTXR1, ANXA13, APBB2, APOC1, APOL4, ARAP3, ARHGAP10, ARHGAP19, ARHGAP22, ARHGAP33, ARHGEF10, ARHGEF17, ARHGEF19, ARHGEF28, ARID1B, ARL4C, ARSB, ARTN, ASAP1, ASB1, ASCC3, ASCL5, ASIC2, ASTL, ATG10, ATG2A, ATG4B, ATG9B, ATN1, ATOH7, ATP11A, ATP2A3, ATP2B4, ATP5IF1, ATP5MC2, ATP6V0E2, ATP6V1E2, ATP9A, ATXN1, B3GNT3, B4GALNT4, BAHCC1, BAIAP2, BANP, BARHL2, BCL11A, BCL7A, BCO2, BDH1, BEGAIN, BIK, BLK, BLOC1S4, BMAL1, BMF, BNIP3L, BOP1, BRD2, BRD3, BRD3OS, BRIX1, BRSK2, BSND, BTNL9, C12orf75, C17orf67, C1QC, C1QL4, C1QTNF7, C1orf115, C1orf141, C1orf21, C1orf52, C2CD2, C2orf76, C3, CA12, CABP1, CACNA1H, CACNA2D3, CACNA2D4, CACNG8, CADM3, CALCB, CALD1, CALML6, CAMK2B, CAMK2G, CAMKK1, CAMKV, CAMTA1, CAPN1, CAPN10, CAPN2, CASKIN1, CASKIN2, CASP3, CASP8, CASP9, CASQ1, CAST, CBFA2T3, CBS, CBX7, CC2D2A, CCDC137, CCDC152, CCDC163, CCDC17, CCDC197, CCDC33, CCDC57, CCDC61, CCDC8, CCDC81, CCDC88B, CCNG2, CCNL1, CCNY, CCR6, CCS, CCT6A, CD164L2, CD177, CD19, CD1A, CD1D, CD276, CD300E, CD38, CD6, CD81, CD83, CD9, CDA, CDC16, CDC42BPA, CDC42BPB, CDC7, CDH15, CDHR5, CDK13, CDK18, CDK5RAP2, CDKN3, CELF5, CELSR1, CELSR2, CEND1, CENPU, CEP112, CEP170B, CEP68, CEP85L, CERK, CFAP43, CFAP46, CFAP74, CHAT, CHCHD2, CHCHD4, CHD6, CHI3L2, CHLSN, CHMP4B, CHMP7, CHN2, CHORDC1, CHRNA4, CHRND, CHST1, CHST11, CHST15, CIB2, CIMAP1D, CIROZ, CIZ1, CKB, CLASRP, CLCA2, CLCN7, CLCNKA, CLDN15, CLDN18, CLDN3, CLDN4, CLEC3B, CLHC1, CLN8, CLPS, CLPTM1L, CLVS1, CMBL, CMC2, CMIP, CMTM3, CMYA5, CNDP2, CNKSR1, CNN2, CNOT9, CNTNAP2, COA1, COIL, COL18A1, COL1A2, COL20A1, COL21A1, COL23A1, COL4A2, COL6A1, COL6A2, COLEC11, COLQ, COPRS, COPS3, COPS9, COPZ1, COTL1, COX4I2, COX7A2, COX7A2L, CPEB1, CPLX1, CPNE2, CPNE7, CPQ, CPT1A, CRCT1, CREB5, CRELD1, CREM, CRIPT, CRIPTO, CRLF1, CRTC1, CRY2, CRYAA, CRYBG2, CSGALNACT1, CSMD1, CSNK1A1L, CSRNP1, CST11, CST9L, CTBP2, CTNNA2, CTNS, CTRB1, CTSZ, CUL2, CWF19L2, CXCL12, CYB561, CYB561D2, CYB5R3, CYBRD1, CYFIP1, CYP11A1, CYP19A1, CYP27C1, CYP2A13, CYP2W1, CYP4V2, CYREN, CYRIA, CYTH4, DAB1, DAPK2, DCAF5, DCC, DCDC1, DCDC2C, DCPH1, DCTD, DCTPP1, DDC, DDO, DDR2, DDTL, DDX19B, DECR1, DENND2A, DENND2B, DENND2D, DERL3, DESI2, DGKG, DHFR, DIDO1, DIO1, DIP2C, DISP2, DKK3, DLG4, DLGAP1, DLGAP2, DLK1, DLL3, DLX3, DMBX1, DMRT2, DMTN, DNAAF1, DNAAF5, DNAH17, DNAJB6, DNAJC15, DNAJC16, DNAJC18, DNAJC8, DNASE2B, DNHD1, DOCK1, DOCK7, DOCK9, DOK7, DOP1B, DPCD, DPEP1, DPH1, DPP10, DRAXIN, DRC1, DRGX, DSCAM, DTL, DTX4, DTYMK, DUSP3, DYDC2, DYNC1I1, DYRK4, E2F7, EBF3, EBPL, ECHDC2, ECHDC3, ECRG4, EEF1AKMT1, EEFSEC, EFHD1, EFNA3, EFR3A, EGFR, EGLN1, EHD1, EIF4A3, EIF4E3, EIPR1, ELL2, ELMO1, ELP3, EMC2, EML3, ENGASE, ENOSF1, ENPP6, ENPP7, EOMES, EPAS1, EPHA2, EPHB2, EPO, EPS8L1, ERC1, ERC2, ERCC2, ERGIC2, ERI3, ERICH1, ERICH3, ERN2, ESPNL, ESRRB, ESYT2, ETFA, ETV2, ETV3, EVI5L, EXOC2, EXOC3, EXOSC9, EXPH5, EXTL3, EYA4, EZR, F2RL1, FABP3, FADS3, FAIM2, FAM107A, FAM131C, FAM20C, FAM221A, FAM234B, FAM24A, FAM43A, FAM43B, FAM89A, FANCA, FANCD2OS, FAR2, FARP1, FBLL1, FBLN5, FBRSL1, FBXO11, FCHO1, FCRL4, FCRL5, FCRLB, FEZ2, FGF12, FGFR2, FGFRL1, FGGY, FIP1L1, FLNB, FLT4, FMN1, FMNL2, FMO4, FMOD, FN3K, FNDC3B, FNIP2, FOXE1, FOXI1, FOXK1, FOXK2, FOXN2, FOXO6, FOXP4, FRMD1, FRMD4A, FSCN1, FSD2, FSTL1, FTSJ3, FUCA1, FUCA2, FXYD6, GABRB3, GADL1, GAK, GAL3ST2, GALNT17, GALNT18, GALNT3, GALNT9, GALR3, GAPDH, GAREM2, GAS2, GATM, GCAT, GCC1, GCC2, GCH1, GCSAML, GDAP2, GDE1, GDF7, GFPT2, GFUS, GGA2, GIMAP2, GINS2, GIPR, GJB7, GLDN, GLT1D1, GLYATL2, GMCL1, GML, GNA12, GNG7, GNRH2, GOLGA8R, GOLM1, GOLPH3, GOLPH3L, GPIHBP1, GPLD1, GPR37, GPR68, GPR85, GPR88, GPRIN3, GPX7, GRB10, GREM1, GRIK3, GRIP2, GRK4, GRK5, GRM4, GRPEL1, GRTP1, GRXCR2, GSDMB, GSDMD, GSE1, GSG1L, GSTA3, GSTP1, GSTT1, GTF3A, GXYLT1, GXYLT2, H1-7, H2AJ, H4C8, HAGH, HBEGF, HBZ, HCK, HDAC4, HDC, HDLBP, HEATR3, HECW1, HEPACAM, HES4, HES5, HEYL, HGFAC, HHEX, HID1, HIF3A, HIPK2, HIVEP3, HLA-DQB1, HLA-DRB1, HLCS, HM13, HMGCL, HMGXB4, HMOX1, HNRNPLL, HOOK2, HOPX, HOXD3, HPCAL1, HRC, HS3ST3A1, HS6ST1, HS6ST3, HSDL1, HSPG2, HTATIP2, HTR1D, HTR2A, HYDIN, IBA57, ICA1, ICE1, IFFO2, IFNAR1, IFT54, IFT70A, IGDCC3, IGF1R, IGF2BP1, IGFBP3, IL15RA, IL16, IL17D, IL17RB, IL1R1, IL20RB, ILKAP, IMMT, INCENP, INSL3, INSR, IPO9, IQCB1, IQCK, IQGAP2, IQGAP3, IQSEC1, IRAK2, IREB2, IRF2, IRF6, IRF7, IRS2, IRX1, ISG15, ISYNA1, ITGA1, ITGB5, ITGB6, ITM2C, JAK2, JAKMIP1, JAKMIP3, JCAD, JDP2, JMJD6, JPH3, JUP, KALRN, KANK2, KANK3, KCNAB2, KCNG4, KCNH2, KCNJ4, KCNK17, KCNMA1, KCNN2, KCNN3, KCNQ2, KCP, KCTD15, KDM4B, KDR, KIAA0040, KIAA0319, KIAA1191, KIAA1549, KIAA1549L, KIF12, KIF16B, KIF1A, KIF26A, KIRREL3, KISS1, KLC1, KLF1, KLF13, KLHDC7A, KLHDC7B, KLHL10, KLHL21, KLHL29, KLHL3, KLHL31, KLHL40, KLK1, KLK10, KLRG2, KNDC1, KPNA3, KRAS, KRT5, KRT73, KRTAP11-1, KRTAP4-3, KRTAP5-3, KRTCAP3, LAMA5, LAPTM5, LASP1, LATS2, LBX2, LCE1C, LCE5A, LCMT2, LCT, LDHA, LDHC, LEMD2, LEP, LGALS1, LGALS3, LGI1, LGI2, LGR6, LHX2, LHX3, LHX6, LHX9, LIG4, LIMD1, LIMK2, LIMS2, LIN54, LINGO1, LINS1, LITAF, LMF1, LMNA, LMO3, LMX1A, LMX1B, LNP1, LOXL4, LPIN1, LPP, LRCOL1, LRFN5, LRIT1, LRMDA, LRP5, LRPAP1, LRRC14B, LRRC27, LRRC43, LRRC61, LRRC8C, LRRC8E, LRRTM4, LSAMP, LSM10, LSM3, LSM6, LTBP1, LTBP2, LTBP3, LTBP4, LTF, LY6E, LY75, LY9, LYNX1, LYPD5, LYPD6B, LYZ, MAB21L4, MACROD1, MAD1L1, MAEA, MAFA, MAG, MAGI2, MALSU1, MAN1A1, MAP10, MAP2K5, MAP3K2, MAPK12, MAPK3, MAPK8IP1, MAPKBP1, MAPT, MARCHF11, MARK3, MATN2, MATN3, MAX, MBL2, MBOAT1, MBP, MCF2L, MCIDAS, MCM6, MDGA1, MED1, MED16, MED24, MEGF6, METTL27, MFGE8, MFN2, MFRP, MFSD6L, MGAT1, MGAT5B, MGMT, MICAL2, MIXL1, MKI67, MKKS, MLC1, MLLT10, MMP17, MOB1A, MOCOS, MOCS1, MON1A, MON2, MORF4L1, MORN1, MPST, MPV17L, MRFAP1, MRGPRF, MRGPRX2, MROH6, MRPL21, MRPL28, MRPL4, MRPS34, MRPS5, MSH2, MSH3, MSLN, MT1F, MT1HL1, MT1X, MTFMT, MTHFD1L, MTIF3, MTMR10, MTPN, MTUS1, MUC4, MUC5AC, MUCL1, MX2, MXD3, MXRA7, MYBPC2, MYBPHL, MYH13, MYL10, MYO10, MYO15A, MYO7A, MYO9B, MYOD1, MYOF, MYOM3, MYRF, MYT1L, NAALAD2, NADK2, NANS, NAPRT, NAV2, NBEAL1, NBEAL2, NCAPG2, NCCRP1, NCKAP5, NCOR2, NDFIP1, NDRG4, NDUFA10, NDUFA7, NDUFAF1, NDUFAF6, NDUFC2-KCTD14, NECAB3, NEDD4, NEMP2, NEU4, NEURL1B, NFASC, NFATC1, NFATC4, NFE2L3, NFIC, NFKBIB, NFKBIE, NFYA, NGEF, NHSL1, NIN, NINJ1, NINJ2, NIPSNAP1, NKAIN3, NKAIN4, NKX1-1, NKX6-3, NLGN1, NLRP13, NMB, NMD3, NMNAT3, NMRAL1, NMUR1, NOC4L, NODAL, NOL10, NOTCH3, NOTO, NPAS3, NPBWR1, NPFFR1, NPHP4, NPLOC4, NPPA, NPR2, NQO2, NR4A1, NR5A2, NRBP1, NRDE2, NRG1, NRXN2, NSG1, NSMCE4A, NT5C1A, NTAQ1, NTM, NUAK1, NUP43, NUP93, NXN, NXPH2, NYNRIN, OBP2A, OGFR, OLFM1, OPCML, OPRD1, OPRL1, OR10A4, OR10X1, OR1R1, OR2AG1, OR2B11, OR2V2, OR4C6, OR4S2, OR8A1, OR8B8, ORAI1, ORC5, OSBP2, OSBPL2, OSBPL6, OTP, OTUB2, OTULIN, OVOL1, P2RX1, P2RX4, P3H2, P4HA2, P4HTM, PACRG, PACSIN1, PACSIN2, PADI3, PAG1, PAK4, PALD1, PAM, PAMR1, PANX1, PANX2, PAQR6, PAQR9, PARD6G, PARN, PARP10, PARVB, PAX7, PAX8, PC, PCBP3, PCDHB7, PCGF5, PCNT, PCNX3, PCSK6, PCSK9, PDE11A, PDE4A, PDE4C, PDE4DIP, PDE6G, PDS5A, PDSS1, PDXK, PDZRN3, PDZRN4, PEBP4, PENK, PERM1, PEX11G, PEX14, PEX2, PFKP, PGAP6, PGGHG, PGLYRP4, PHF20L1, PHLDA2, PHLDB1, PHYHIP, PI4K2B, PIDD1, PIEZO1, PIGP, PIGQ, PIK3C2B, PIK3C3, PIK3R6, PIM3, PIP5K1C, PITPNC1, PIWIL1, PIWIL2, PKHD1, PKN3, PKP3, PLA2G2A, PLA2G4E, PLA2G6, PLAAT2, PLB1, PLCD4, PLD1, PLD4, PLEC, PLEKHB1, PLEKHG3, PLEKHS1, PLIN2, PLIN3, PLPP2, PLSCR2, PLXNB2, PLXNC1, PM20D1, PMPCA, PNLIPRP3, PNMA8A, POFUT3, POFUT4, POLD2, POLE, POLR1A, POLR2F, POMGNT1, POMGNT2, PON1, POP1, POP5, POR, POU6F2, PPFIA4, PPFIBP2, PPHLN1, PPIE, PPIF, PPL, PPM1E, PPM1K, PPM1M, PPP1R15A, PPP1R7, PPP2R2D, PPP4R3A, PPP4R4, PPP6R2, PRDM1, PRDM16, PRIMPOL, PRKACG, PRKAR1B, PRKCB, PRKCZ, PRMT2, PRMT6, PRMT7, PRORP, PROZ, PRPF19, PRR35, PRRC1, PRSS22, PRSS38, PRTN3, PRXL2A, PSD3, PSMA4, PSMD1, PSMD13, PSMG1, PSMG3, PSTPIP1, PTCRA, PTDSS2, PTGR3, PTH1R, PTP4A3, PTPRB, PTPRN2, PYROXD2, QDPR, QPCT, QTGAL, R3HCC1L, RAB29, RAB37, RAB38, RAB3IL1, RAB40C, RAC1, RAD51B, RAI14, RALA, RALGDS, RAMP1, RAP1A, RAP1GAP, RARRES2, RASA3, RASGEF1A, RASGEF1C, RASSF9, RBBP8, RBM6, RCVRN, RDH13, RDH8, RELL1, RERE, RET, RETREG2, RFX8, RGS12, RGS14, RGS19, RGS6, RIBC2, RIGI, RIMS2, RIN3, RIOK3, RMI2, RNF215, RNF223, RNF6, RNH1, ROPN1B, RPA2, RPH3A, RPL13, RPL14, RPRD2, RPS10, RPS19BP1, RPS6KA2, RPS6KL1, RPS9, RPTOR, RRAS2, RRP12, RRP1B, RSPO1, RSRC2, RSRP1, RTN4, RTP4, RUFY1, RUNX1, RUNX3, RUVBL1, RXRA, S100A10, S100A13, S100A14, SACK1A, SACK1F, SAMD4A, SARM1, SBK2, SBNO2, SCAMP2, SCAMP4, SCARB1, SCD, SCFD2, SCML4, SCNN1A, SCRN2, SCUBE1, SCYL1, SDC2, SDE2, SDK1, SECISBP2L, SELENOK, SELENON, SEMA4B, SEMA6B, SERINC5, SERPINE1, SERPINE2, SERPINH1, SERTAD3, SFMBT1, SFRP1, SFT2D1, SFXN2, SGCD, SGTA, SH2B2, SH2D3A, SH2D4B, SH2D6, SH3BGR, SH3BP2, SH3BP4, SH3GL1, SH3PXD2A, SHANK2, SHISA4, SHISA6, SHROOM3, SIDT1, SIDT2, SIGIRR, SIM2, SIPA1L1, SIPA1L2, SIRAL2, SKIC3, SKOR1, SLC11A2, SLC12A4, SLC12A7, SLC12A8, SLC15A4, SLC16A3, SLC17A9, SLC19A1, SLC19A3, SLC1A4, SLC22A16, SLC22A2, SLC22A3, SLC23A1, SLC25A1, SLC25A22, SLC25A32, SLC25A44, SLC26A11, SLC26A9, SLC28A1, SLC2A4RG, SLC2A9, SLC35B3, SLC35D1, SLC35F3, SLC37A2, SLC38A10, SLC39A14, SLC39A4, SLC44A3, SLC45A3, SLC45A4, SLC4A4, SLC5A11, SLC5A2, SLC5A9, SLC66A1, SLC6A1, SLC6A11, SLC7A5, SLC7A7, SLC7A8, SLC9A1, SLC9A3, SLC9D1, SLFN14, SLIT3, SLN, SMAD5, SMARCD3, SMC1B, SMCR8, SMG5, SMG6, SMG9, SMIM1, SMIM24, SMOC2, SMUG1, SMYD2, SMYD3, SNAP29, SNAPIN, SND1, SNRNP70, SNTG2, SNX1, SNX15, SNX16, SNX18, SNX29, SNX33, SNX8, SOBP, SORCS2, SORD, SORT1, SOWAHB, SP6, SPACA7, SPAG1, SPART, SPATA19, SPATA4, SPATC1L, SPC24, SPEG, SPIB, SPICE1, SPINT2, SPIRE1, SPIRE2, SPMAP2, SPO11, SPOCK1, SPOCK2, SPON1, SPPL3, SPRN, SPRR3, SPRY2, SPTBN1, SQOR, SRGAP1, SRGN, SRL, SRPRB, SRRM4, SSBP3, SSU72, ST6GAL2, ST6GALNAC2, STAP2, STARD10, STARD3NL, STIMATE, STK10, STK24, STK3, STK32B, STK32C, STN1, STRA8, STRN, STX17, STX2, SULT1C2, SUN1, SUN5, SUPT5H, SUSD1, SYNE1, SYNGR1, SYNJ2, SYPL1, SYPL2, SYT8, TACC1, TACC2, TACSTD2, TADA3, TAF4, TAFA5, TAGLN, TALDO1, TARBP1, TBC1D1, TBC1D17, TBC1D5, TBCA, TBCD, TBX15, TBX21, TBX3, TBXAS1, TCAF1, TCEA2, TCERG1, TCERG1L, TCP11, TCTN2, TEAD1, TEKT5, TENM2, TENM3, TENT4A, TESC, TESMIN, TEX35, TEX44, TEX55, TF, TFB1M, TFIP11, TG, TGFBI, TGFBR3, TH, THNSL2, TIAM2, TIMP2, TLCD3B, TMCO5A, TMEM101, TMEM120A, TMEM121, TMEM132A, TMEM132D, TMEM143, TMEM160, TMEM163, TMEM18, TMEM229B, TMEM238, TMEM250, TMEM259, TMEM26, TMEM266, TMEM41B, TMEM45B, TMEM51, TMEM64, TMPRSS13, TMPRSS6, TMPRSS9, TNFRSF11A, TNK1, TNNT1, TNNT3, TNR, TNS1, TOB2, TOGARAM2, TONSL, TOP1MT, TOP6BL, TOR4A, TP53I11, TP63, TPGS1, TPK1, TPO, TPST1, TRABD, TRAF1, TRAF3, TRANK1, TRAPPC11, TRAPPC12, TRAPPC9, TREH, TREML2, TRIB1, TRIM2, TRIM29, TRIM5, TRIM59, TRIM62, TRIP11, TRIP6, TRPM1, TRPV3, TSC2, TSHZ1, TSNARE1, TSPAN2, TSPAN4, TSPAN8, TSPAN9, TTC23, TTLL2, TUBGCP3, TULP2, TXNL4A, TYK2, U2AF1, UBAP2, UBAP2L, UBE3C, UBXN11, UCK2, UGGT2, UGT3A2, UHMK1, UMODL1, UNC119B, UNC13A, UNC5A, UNC5B, UNC5CL, UNC93B1, UNCX, UNKL, UPK1A, UPK3B, UQCC4, UQCC6, URAD, USF2, USP35, UTS2, UTS2R, UVSSA, VAC14, VAMP2, VAMP8, VANGL2, VASH2, VAT1L, VAV2, VHL, VIPR2, VMP1, VPS11, VPS8, VSTM5, VSX2, VWDE, VWF, WBP1L, WDR18, WDR45B, WFDC1, WFDC3, WNT4, WNT7A, WWOX, WWP2, WWTR1, XPNPEP1, XPO1, XPO7, YBEY, YEATS4, YJU2B, YPEL2, YTHDF2, YWHAH, ZAN, ZAR1L, ZBTB32, ZBTB34, ZC3H12A, ZC3H12D, ZC3H13, ZC3H3, ZDHHC14, ZDHHC4, ZFAND2A, ZFAT, ZFHX3, ZFP36L1, ZFP62, ZFYVE19, ZFYVE28, ZIM3, ZKSCAN8, ZMIZ1, ZNF124, ZNF148, ZNF180, ZNF225, ZNF274, ZNF329, ZNF346, ZNF385D, ZNF423, ZNF440, ZNF468, ZNF490, ZNF516, ZNF529, ZNF568, ZNF584, ZNF586, ZNF593, ZNF598, ZNF625, ZNF66, ZNF665, ZNF697, ZNF704, ZNF709, ZNF710, ZNF765, ZNF83, ZNF831, ZNF880, ZNHIT6, ZNRF4, ZP2

Column: 12864_2014_6781_MOESM5_ESM.xlsx-Supplementary_Table3-Gene
Caption: We found 1,6**5**  Additional file 5: Differentially expressed and differentially methylated genes between fetal and adult livers. A table listing the 1,655 genes which are both differentially expressed and differentially methylated when comparing the fetal liver with adult liver. For every gene the direction of significant expression and methylation change in fetal compared to adult liver is given. (XLSX 45 KB)
Genes (1627): A1CF, AACS, AADAC, ABAT, ABCA6, ABCA8, ABCB1, ABCB11, ABCB4, ABCB6, ABCC2, ABCC4, ABCC5, ABCC9, ABCG8, ABHD2, ABHD6, ABHD8, ABLIM1, ABLIM3, ACACB, ACAD8, ACADS, ACAT1, ACBD4, ACBD5, ACHE, ACKR1, ACLY, ACOT11, ACOT12, ACOX1, ACSL1, ACSL5, ACSL6, ACSM5, ACSS1, ACVR1B, ACY1, ACYP2, ADAMTS9, ADCY1, ADD2, ADD3, ADGRV1, ADH1C, ADH6, ADHFE1, ADI1, ADISSP, ADRA1A, ADRB2, ADSS1, AEBP1, AGAP3, AGL, AGMAT, AGPAT2, AGPAT4, AGXT, AGXT2, AHNAK, AHSP, AKR1C3, AKR1C4, AKR1D1, AKR7A3, AKR7L, AKTIP, ALAS1, ALDH1A3, ALDH2, ALDH3A2, ALDH8A1, ALKAL2, ALOX12, ALOX5AP, ALPK1, ALPK2, ALPL, ALS2CL, AMBP, AMFR, ANG, ANGPT1, ANGPTL4, ANGPTL6, ANGPTL8, ANK1, ANKLE1, ANKRD9, ANO1, ANXA2, ANXA4, AOPEP, APCS, APMAP, APOA5, APOF, APOL1, APOL2, APOL3, AQP9, ARHGAP10, ARHGAP11A, ARHGAP19, ARHGAP22, ARHGAP23, ARHGEF10L, ARHGEF2, ARHGEF3, ARHGEF39, ARID3A, ARL4A, ARL9, ARMC5, ARNT, ARRB1, ASAP1, ASAP3, ASB1, ASB13, ASF1A, ASL, ASPA, ASPG, ATF3, ATF5, ATG14, ATOH8, ATOSA, ATP13A3, ATP1B1, ATP1B2, ATP5IF1, ATP6V0E2, ATP8B2, ATPAF1, AUNIP, AURKA, AVP, BAAT, BARD1, BBOX1, BCAR3, BCAT1, BCKDHA, BCL11A, BCL2L1, BCL2L11, BCL3, BCL6, BCO2, BDH1, BHLHE40, BICC1, BKGD, BLCAP, BLM, BLMH, BMAL1, BMP1, BMP2K, BMP4, BMP7, BNIP3L, BOK, BPGM, BSG, BST2, BTG2, BTG3, BTRC, BUB1B, BUD23, C11orf21, C11orf24, C12orf76, C14orf93, C19orf12, C19orf33, C1QTNF1, C1R, C1RL, C1S, C1orf116, C1orf54, C21orf58, C3, C4BPB, C5, C7, C8A, C8G, C9, C9orf152, CA12, CA8, CACNA1B, CACNA1H, CALD1, CALN1, CAMK1D, CAMK2B, CAMKMT, CAPN5, CASP2, CAST, CAV2, CAVIN1, CBLL1, CBX3, CBX4, CBX5, CCDC106, CCDC15, CCDC32, CCDC50, CCDC8, CCDC88C, CCL16, CCL19, CCL21, CCN1, CCND3, CCNE1, CCR6, CCRL2, CD14, CD160, CD1D, CD302, CD36, CD4, CD47, CD7, CD81, CD8A, CD9, CDA, CDC14B, CDC23, CDC7, CDCA3, CDH23, CDHR5, CDKN1A, CDKN2D, CDKN3, CDO1, CDS2, CDT1, CEBPB, CELSR3, CENPA, CENPE, CEP70, CERT1, CES2, CES4A, CFH, CFHR2, CFHR3, CFI, CGN, CGREF1, CHAD, CHAF1A, CHD7, CHI3L1, CHN2, CHRD, CHRDL2, CHST2, CHST4, CIB2, CISD3, CITED4, CKB, CKLF-CMTM1, CLCC1, CLDN10, CLDN12, CLDN19, CLDN23, CLDN7, CLDND2, CLMN, CLPX, CLRN3, CLU, CLYBL, CMAS, CMBL, CMTM3, CMTM7, CNDP2, CNRIP1, CNTNAP2, COCH, COG3, COL18A1, COL1A1, COL4A1, COL6A3, COL9A1, COMT, COMTD1, COPZ2, COQ10A, COQ8A, CP, CPB2, CPE, CPEB3, CPED1, CPLX1, CPN2, CPSF3, CPT2, CPTP, CPVL, CRAT, CREB3L2, CREBL2, CREG1, CRELD2, CRIP2, CRISP2, CRISPLD2, CRP, CRY2, CRYAA, CRYL1, CSAD, CSF3R, CSRNP1, CTPS1, CTSE, CTSF, CTSO, CTSS, CXCL13, CXCL2, CXCL6, CXCL8, CYB561, CYB561D2, CYB5A, CYB5R2, CYFIP2, CYP1B1, CYP26A1, CYP27A1, CYP2A13, CYP2A7, CYP2C18, CYP2C8, CYP2D6, CYP2E1, CYP39A1, CYP4F11, CYP4F2, CYP4F22, CYP4X1, CYP7A1, CYP8B1, CYREN, DAAM1, DAG1, DAO, DBH, DBN1, DBNDD1, DCK, DCPS, DCXR, DDIT4, DECR2, DEDD2, DEFB1, DENND2A, DEPDC1B, DEPDC7, DEPP1, DEXI, DHCR7, DHODH, DHRS13, DHRS3, DHTKD1, DHX58, DIAPH3, DIO1, DIRAS3, DLK1, DMGDH, DNAAF5, DNAJA4, DNAJC12, DNAJC22, DNASE2, DNM3, DNMT3B, DNMT3L, DOCK9, DPCD, DPPA4, DPYS, DPYSL5, DSCC1, DSE, DSTN, DSTYK, DTX1, DUSP10, DUT, DVL1, DYNC2I2, DYRK3, ECHDC1, ECHDC2, ECHDC3, ECHS1, ECT2, EDEM1, EDEM2, EFCAB11, EFNA1, EGFLAM, EGFR, EGR1, EHBP1L1, EIF2AK1, EIF2B5, EIF4E3, ELANE, ELF3, ELMO1, EMC3, EMP1, ENO3, ENPEP, ENPP1, ENTPD5, EPAS1, EPB41, EPB42, EPHB1, EPHX2, EPOP, EPOR, EPS8, ERGIC1, ERI2, ERMAP, ERRFI1, ESCO2, ESR1, ESRRA, ETFA, ETFB, ETS2, ETV4, EVA1A, EVL, EXOSC3, EXPH5, EXT1, EZH2, F12, F7, FAAH, FADS1, FAH, FAM107A, FAM110A, FAM111A, FAM117A, FAM13A, FAM149A, FAM174C, FAM178B, FAM180A, FAM20A, FAM20C, FAM53B, FAM78A, FAM89B, FAM8A1, FANCC, FANCE, FAR1, FAR2, FBLN2, FBLN5, FBN2, FBP1, FBXO3, FBXO34, FBXO5, FBXW5, FCAMR, FCMR, FCRLB, FDFT1, FDX1, FECH, FERMT2, FERMT3, FGA, FGFRL1, FGG, FGGY, FGL1, FGL2, FGR, FHDC1, FHIP2A, FILIP1L, FITM1, FKBP5, FKBP8, FLNC, FMO1, FMO3, FMO5, FNDC3A, FOLR1, FOXA1, FOXD2, FOXJ1, FOXJ2, FOXO1, FOXQ1, FPR3, FRAS1, FRMD6, FST, FUOM, FXYD1, FXYD2, FXYD6-FXYD2, FZD9, G6PC1, GAB1, GADD45B, GAL, GAL3ST1, GALNT6, GAPVD1, GASK1A, GATD3, GATM, GBA3, GBE1, GBGT1, GBP3, GBP4, GC, GCH1, GCKR, GCNT2, GCNT3, GDF11, GDPD5, GFOD2, GFRA1, GFRA3, GGACT, GHR, GIMAP7, GINS3, GJB2, GJD4, GLYAT, GLYATL1, GLYCTK, GMPR, GNA15, GNAL, GNAO1, GNE, GNG4, GP1BA, GP9, GPC1, GPCPD1, GPD1, GPHN, GPI, GPLD1, GPR37, GPR88, GPRC5C, GPSM2, GPT, GPT2, GPX2, GPX7, GRAMD4, GRAP2, GRB14, GREM2, GRINA, GRM8, GRTP1, GSDMD, GSTA4, GSTO2, GSTP1, GSTZ1, GYPC, GYS2, GZMA, H1-0, H2AC25, H2BC14, H3C8, H4C5, H6PD, HAAO, HABP2, HAL, HAMP, HAO1, HAO2, HBB, HBE1, HBM, HBQ1, HBZ, HDAC2, HDHD5, HECTD4, HELZ2, HEMGN, HENMT1, HEPACAM, HEXB, HEXIM1, HGD, HGFAC, HIBADH, HIF3A, HIVEP1, HJURP, HK1, HLF, HMBS, HMGB2, HMGCR, HMGCS1, HOMER1, HOMER2, HOXA5, HP, HPDL, HPGD, HPN, HPR, HPS5, HPX, HRC, HRG, HSD11B1, HSD17B13, HSD17B6, HSD3B7, HSPA13, HSPA2, HTATIP2, HTRA1, HYAL3, ICAM3, IDH2, IDO2, IFI27, IFI35, IFIT1, IFIT1B, IFITM1, IFITM2, IFITM3, IFT122, IGDCC3, IGDCC4, IGF1, IGF2, IGFALS, IGFBP1, IGFBP4, IGFBP6, IGFBP7, IGSF9, IKZF1, IL17RA, IL18BP, IL18R1, IL1R1, IL1RN, IL27, IL32, IL33R, IL40, IL4R, IL6ST, INF2, INHBB, INHBE, INPP5D, INS-IGF2, INSIG1, IP6K1, IPO11, IRAK2, IRF1, IRF2BPL, IRF7, IRS1, ISYNA1, ITCH, ITGA2B, ITGB5, ITGB7, ITIH2, ITIH3, ITIH4, ITM2C, ITPKA, ITPRID2, ITPRIPL2, IYD, JADE1, JAK1, JAKMIP3, JARID2, JAZF1, KAT2B, KATNAL1, KAZN, KBTBD11, KCNA6, KCNB1, KCNH2, KCNIP1, KCNJ16, KCNK5, KCNMA1, KCNN2, KCTD14, KCTD3, KDM5B, KDM8, KEL, KHK, KIAA1671, KIF12, KIF15, KIF3B, KITLG, KLF1, KLF10, KLF11, KLF13, KLF4, KLF6, KLF9, KLHL2, KLHL5, KLKB1, KMO, KRABD3, KRT13, KRT222, KTN1, L3HYPDH, LACTB2, LAMA5, LAMB1, LAMB2, LAMB3, LAMTOR2, LAPTM4B, LARGE1, LARP1, LARP1B, LAT, LBH, LBP, LBR, LCN2, LCOR, LCTL, LDHD, LEAP2, LGALS1, LGALS2, LGALS4, LIMCH1, LIME1, LIMS2, LIN28B, LINGO1, LINGO4, LIPC, LIPG, LITAF, LMAN2, LONP2, LOXL4, LPIN1, LRATD2, LRCOL1, LRFN3, LRFN4, LRG1, LRIG1, LRP1, LRR1, LRRC17, LRRC2, LRRC3, LRRC75A, LSR, LSS, LTAP1, LTBR, LXN, LY6E, LYL1, LYSMD2, LYSMD4, LYZ, MACF1, MACROH2A1, MACROH2A2, MAD1L1, MAMDC4, MAN1C1, MAP2K3, MAP2K7, MAP3K5, MAP4K5, MAP7, MAPRE3, MARCHF3, MARCKSL1, MARCO, MASP1, MASP2, MAT1A, MAZ, MB21D2, MBL2, MBNL2, MBOAT2, MCL1, MCM10, MCM2, MCM3, MCM7, MCM9, MESP1, METTL9, MFHAS1, MGAT3, MGAT4B, MGLL, MGST1, MIGA2, MIMS2, MINPP1, MKI67, MKNK2, MKX, MLIP, MLLT11, MLN, MLPH, MLXIPL, MMACHC, MMD, MME, MMP11, MND1, MOB1B, MOCOS, MOCS1, MOGAT1, MPPE1, MPST, MRPL52, MRPS35, MSH2, MSLN, MSRA, MT1F, MT1H, MTARC2, MTHFD1, MTHFD1L, MTHFD2, MTMR3, MTR, MTURN, MUC1, MUC20, MVD, MVP, MX1, MXD3, MXI1, MYB, MYCN, MYD88, MYH10, MYL4, MYLIP, MYLK, MYO1B, MYOM1, MYRIP, MYT1, N4BP2L1, NAALADL2, NACC2, NAGS, NAMPT, NAP1L4, NARF, NAT2, NCAPD2, NCEH1, NCOA7, NCOR1, NDE1, NDEL1, NDRG2, NDUFAF6, NDUFS2, NECAB2, NEK6, NEMP1, NEU4, NFE2, NFIA, NFIB, NFIC, NFIL3, NFIX, NFKBIZ, NHERF1, NHERF2, NID2, NIT2, NKIRAS1, NME4, NMNAT3, NMRK1, NNMT, NOL12, NOL3, NOP56, NPAS2, NPC1, NPC1L1, NPL, NPR3, NQO2, NR1H4, NR1I2, NR1I3, NR2F2, NR3C2, NRSN2, NRXN2, NSMCE2, NSUN7, NT5DC2, NTHL1, NTN1, NTN4, NUDT1, NUP107, NUP210, NUP43, NUP93, NUPR1, OAF, OAS1, OAS2, OASL, OAT, OCIAD2, ODAD4, OPLAH, ORM1, ORM2, OSGIN1, P2RY1, PA2G4, PACSIN3, PAFAH1B3, PAK1, PALM2AKAP2, PALM3, PAM, PANK1, PANX2, PAOX, PAPPA2, PAPSS1, PAPSS2, PAQR4, PAQR7, PAQR8, PAQR9, PARD6A, PARP10, PARP14, PARP3, PARVB, PASK, PAWR, PBK, PBX1, PC, PCCA, PCDH7, PCGF2, PCK1, PCK2, PCNT, PCSK6, PCTP, PCYOX1, PDCD10, PDE4DIP, PDE5A, PDE7B, PDGFC, PDGFRA, PDIA4, PDIA5, PDK4, PDSS2, PDXDC1, PEMT, PEPD, PER3, PEX11A, PEX11G, PEX13, PFAS, PFDN1, PFKFB3, PGCKA1, PGLYRP2, PGM1, PHETA2, PHF19, PHIP, PHLDA1, PHOSPHO1, PHYHD1, PID1, PIF1, PIGC, PIGQ, PIGR, PIK3R1, PIM3, PIP4K2A, PIP5K1B, PIPOX, PITPNC1, PKDCC, PKMYT1, PLA2G4C, PLAAT3, PLAAT4, PLAGL2, PLCH1, PLEK, PLEKHA4, PLEKHF1, PLEKHH1, PLIN2, PLIN4, PLK1, PLPP1, PLPP3, PLS1, PLSCR4, PLTP, PLVAP, PLXNB2, PMAIP1, PMM2, PMVK, PNP, PNPLA7, PNRC1, POC1A, POC1B, PODN, POLQ, POMC, PON1, PON3, POR, PPARGC1A, PPFIBP2, PPL, PPM1G, PPP1R15A, PPP1R1A, PPP1R3B, PPP1R3C, PPP1R9A, PPP2R5C, PRG4, PRKAB1, PRKAG2, PRKCE, PRKCH, PRKCQ, PRMT3, PRMT6, PROC, PRODH, PROZ, PRR5, PRSS23, PRSS57, PRSS8, PRTN3, PSD3, PSD4, PSRC1, PTGDR2, PTGER4, PTGR1, PTGR3, PTK7, PTP4A1, PTPN3, PTPRF, PTPRU, PTS, PTTG1, PUS3, PXDC1, PXYLP1, QKI, QSOX1, R3HDM4, RAB12, RAB17, RAB20, RAB26, RAB32, RAB33B, RAB34, RAB3IL1, RAB6B, RABGAP1L, RABL3, RACGAP1, RAD21, RAD51C, RALGPS2, RAMP1, RANBP3L, RAPGEF4, RARRES2, RASSF4, RAVER2, RBKS, RBM14, RBM38, RBM47, RBP4, RCAN1, RCAN2, RCC2, RCCD1, REC8, REEP6, RER1, RETREG1, RFC3, RFC4, RFC5, RFESD, RFNG, RFTN1, RFTN2, RFWD3, RGS10, RGS18, RGS5, RHAG, RHOB, RHOD, RHOT1, RIMS3, RIPK1, RIPK4, RIPOR3, RMI2, RNASE4, RNASEH2A, RNASEH2B, RND1, RND3, RNF144A, RNF144B, RNF152, RNF19A, RNF213, RNF217, ROBO2, ROR1, RORA, RORC, RPA1, RPL23A, RPRD1B, RPS6KA2, RSAD2, RTKN, RTN4, RTP3, RUNDC3B, RUNX1T1, RUSC1, RYBP, S100A16, S100A4, S100A6, S1PR1, SAA2-SAA4, SAAL1, SALL1, SALL2, SALL4, SAMD4A, SAMD9, SAR1B, SCAMP4, SCARA5, SCG5, SCNN1A, SCP2, SDC1, SDC4, SDCBP2, SDE2, SDF2L1, SDHA, SDS, SEC14L1, SEC14L2, SEL1L3, SELE, SELENBP1, SELENOP, SEMA4B, SEMA4D, SEPHS2, SERPINA10, SERPINA11, SERPINA3, SERPINC1, SERPINE1, SERPING1, SERPINH1, SERPINI1, SERTAD1, SESN3, SF3A2, SF3B4, SFMBT2, SFRP1, SGCE, SGIP1, SGK1, SGK2, SGO1, SGO2, SGPL1, SH2D4A, SH3BP4, SH3GLB2, SH3RF1, SH3YL1, SHB, SHCBP1, SHD, SHFL, SHMT1, SHMT2, SHROOM1, SHROOM3, SHTN1, SIAH2, SIGIRR, SIK1, SIL1, SIRPA, SIX4, SKAP1, SKIDA1, SKP2, SLC10A1, SLC14A1, SLC17A3, SLC17A4, SLC17A8, SLC1A2, SLC1A4, SLC1A5, SLC20A1, SLC22A1, SLC22A10, SLC22A16, SLC22A4, SLC22A7, SLC22A9, SLC23A2, SLC25A10, SLC25A20, SLC25A22, SLC25A26, SLC25A30, SLC25A4, SLC25A47, SLC27A2, SLC27A5, SLC28A1, SLC29A1, SLC29A4, SLC2A1, SLC35C1, SLC35G2, SLC38A10, SLC39A14, SLC39A5, SLC41A2, SLC43A2, SLC44A1, SLC44A2, SLC45A4, SLC46A3, SLC48A1, SLC4A1, SLC4A4, SLC51A, SLC5A6, SLC6A1, SLC6A12, SLC6A16, SLC6A9, SLC7A1, SLC7A5, SLCO2B1, SLF1, SLF2, SLFN13, SLPI, SLX4, SMIM5, SMOX, SNAP25, SNCAIP, SNX8, SOBP, SOD1, SOD2, SORBS2, SORL1, SOWAHC, SOX4, SOX6, SPAG1, SPATA18, SPC24, SPDL1, SPECC1, SPG21, SPHK1, SPINT2, SPIRE2, SPON2, SPP1, SPP2, SPPL2A, SPSB1, SPTBN1, SQOR, SQSTM1, SRC, SRD5A2, SRI, SRPK1, SRPRA, SSTR1, SSUH2, ST3GAL6, ST6GAL1, ST6GALNAC4, STAM, STAP2, STAT1, STAT3, STEAP3, STEAP4, STIMATE-MUSTN1, STK24, STMN1, STMN3, STOM, STRBP, STXBP6, SUCLG2, SULT1E1, SULT2A1, SUN2, SUPT3H, SVBP, SYBU, SYNE2, SYNGR1, SYPL1, SYT12, SYT17, SYT7, SYT9, SYVN1, TACC1, TACC2, TACC3, TACSTD2, TAGLN, TAL1, TAT, TBC1D10B, TBC1D2B, TBC1D8, TBC1D9, TBX15, TCIM, TCP11L2, TDO2, TENT5C, TERF2IP, TESC, TFB2M, TFDP1, TFDP2, TFG, TGFB3, TGFBR2, TGM2, TGOLN2, THOC5, THRSP, THSD4, TICAM1, TIGD2, TIMD4, TJP2, TK1, TK2, TKFC, TLR3, TM4SF1, TM6SF2, TMC6, TMCC2, TMEM100, TMEM134, TMEM141, TMEM154, TMEM192, TMEM205, TMEM233, TMEM37, TMEM45A, TMEM45B, TMEM53, TMEM8B, TMEM91, TMEM98, TMOD1, TMPRSS6, TMT1B, TNFAIP2, TNFRSF10A, TNFRSF11B, TNFRSF19, TNFSF14, TNFSF4, TNRC6B, TNS1, TNS2, TOM1L1, TP53INP1, TPD52L1, TPRA1, TPST1, TPST2, TPX2, TRAK2, TREML2, TRIB1, TRIM24, TRIM59, TRIM71, TRIM8, TRIP13, TRMU, TROAP, TRPM8, TSKU, TSPAN12, TSPAN13, TSPAN14, TSPAN17, TSPAN18, TSPAN32, TSPAN5, TSPAN8, TSPO, TSPO2, TSPYL5, TTC36, TTC38, TTC39C, TTF2, TTLL4, TTPA, TTYH3, TUBB1, TUBG1, TXNDC11, TYRO3, UAP1, UBAC1, UBASH3B, UBE2C, UBE2H, UBE2Q2, UBTD1, UCP2, UGP2, UGT1A1, UGT1A10, UGT1A4, UGT1A6, UGT2B4, UGT3A1, UNC5CL, UPB1, URGCP, UROS, USH2A, USP24, USP30, UST, VAV2, VCAM1, VCF1, VEGFA, VNN1, VPREB1, VPS26C, VRK1, VSNL1, VWA1, VWF, WASF2, WASF3, WDR72, WFIKKN1, WLS, WNK1, WNT3, WNT8A, WRN, WWC1, XAF1, XDH, XPO7, XRCC3, XXYLT1, YOD1, YPEL2, YPEL4, YWHAE, YWHAH, ZBTB16, ZBTB20, ZBTB46, ZC3H12A, ZCCHC24, ZFPM1, ZGPAT, ZMAT3, ZMYND15, ZMYND8, ZNF175, ZNF213, ZNF296, ZNF362, ZNF385B, ZNF44, ZNF503, ZNF516, ZNF518B, ZNF581, ZNF680, ZNF827, ZNF83, ZSWIM5
